Paper: PMC3579892 (part 5 of 5)
Gene lists read by software from the paper's tables and supplementary files (Rummagene). Names were converted to human gene symbols, whatever the organism studied; row order is not kept.

Column: pone.0056823.s008.xlsx-Classical_High_vs_Others-Gene
Genes (930): KIAA0319, MNAT1, ORC6, PBK, EFS, HOXC12, HJURP, RBM19, FSTL4, MCM10, WWTR1, TTF2, C1orf35, SRPRB, RIPPLY3, E2F6, EIF4A2, PIK3CA, SNX5, B3GALNT2, MAFG, MSL1, APEX1, PARD3, BFSP1, EMC10, TMEM44, GNAZ, COLGALT2, IGSF11, GSPT2, UBE2C, SENP5, CHD6, CEP20, HOATZ, TSPAN7, C9orf43, MDM4, BEX5, HOXB5, PPFIA1, GNPAT, CEBPZ, RBPMS2, ASNS, IRF2BP2, NLN, ZFHX3, ARHGEF26, ABCB10, FADS1, SERHL2, SLC25A36, SLC7A8, TBL2, ATP6V1B1, TXNRD1, PPP2R5A, ATP2B1, ZBTB39, BAZ1A, PLCB4, AKAP8, CREG2, METTL1, MAP1B, RBM34, TRIM45, GSTA5, PIAS2, VKORC1L1, RPL39L, DCUN1D1, DLEC1, ARID4B, CHST7, ENTPD6, GGT7, APOBEC3F, TNKS, TMEM183A, SEC62, RPS6KC1, TM9SF1, GJB7, ZNF606, MLC1, PTDSS1, SLC45A4, YEATS2, NPR2, ZNF473, MTERF1, TAF1A, ZDHHC3, GINS1, KLHDC9, CHRM3, ATXN10, PRKAB2, POTEF, RUMY1, GINS2, SLC44A1, RBM8A, CEP41, TADA2A, TMEM81, NSL1, RIT1, PGAP1, CEP152, BHMT, NGDN, ZDHHC4, SMOX, HOXA5, CMC2, SLC20A2, CABYR, AGPAT5, PODXL2, PIGZ, PAK5, NT5C3B, HOXA11, ATP23, IQGAP3, UBE2T, CLTC, ABI2, PDCD10, SOX2, CEP19, LATS1, NMD3, SCUBE3, CCDC150, GBA3, RPP25, BIK, DTL, BUB1, PAX6, TNFRSF18, KCNMB3, ZNF124, PRC1, SELENOT, FGF12, APMAP, TSNAX, CCNB1IP1, HAUS4, GDAP1, PCDHB7, PSAT1, TMEM98, STK33, ZNF74, LRP8, MTR, SLC6A8, ZIC1, GPI, KLHL24, SLC30A3, PRDM13, WDR5, TLX2, NUCKS1, MAP2K6, KCNS3, SLC47A1, KMT5A, TMTC4, HMG20B, METTL21A, CERS2, FANCI, STXBP5L, PNCK, MCM4, NEDD4L, LOXL4, ARL13B, AGO2, NTPCR, HHIPL2, BRAF, ADAM11, HSPE1, ZNF623, BUB1B, ZNF419, ZFP69B, CNST, PIR, ATP8B3, SLC13A5, PRKX, PYCR2, LAPTM4B, KLHL11, DVL3, TMEM117, NUF2, FBXO28, LBX2, TTL, RCN2, ALMS1, SEMA4F, MAGEB6, ARMCX6, RAD51D, SYT1, GDI1, GCGR, RIMKLA, HROB, DHX9, TESMIN, SMARCA5, PAGE2, SLC10A4, FBXO15, VCY, MCM7, SPMIP5, RAB3IP, JOSD1, FAM161A, KLHL15, SLC30A6, GPR27, ZNF34, GSTA3, RANBP1, TCF15, LRP12, ALDH1A1, PCDHB6, RAB40B, RYK, DMRT2, ABCC5, EPDR1, KNL1, PRAME, ABCB6, LIM2, BEX2, ABCC3, CDC45, HOXB6, FZD7, RAB3B, PAQR3, GMPS, CHAF1A, ZNF512, ALG3, GLRX5, XRCC6, COPB2, TTK, NFE2L2, RALGAPA1, FAM20B, URB2, GABRB3, LONRF1, ZNF174, DBF4, MAEL, GSTA1, CDCA5, U2SURP, RNF7, ST6GALNAC2, KIF23, SLCO1A2, DUSP12, SUPT16H, AP3M2, USP39, PIMREG, NMB, PCYT1B, TRIM11, AK7, UBXN2A, JAKMIP2, SATB2, UNC119, HOXA13, FGFBP2, DIPK2A, PNO1, FBXO11, FSTL5, TARBP1, TMEM270, LTO1, TKT, PRTFDC1, FREM1, KCNG3, BOD1, LTBP4, ZNF77, LRRC34, SOSTDC1, PHACTR3, UCHL1, RTKN, MRPL55, SNAP47, SFXN1, MBIP, PTGES3, CA9, PFN2, LRP3, COX7A2L, MARS2, HHAT, MRAP2, SIPA1L2, DSG2, LRRC58, SNX13, SGO2, NXF2, SCN8A, HSP90AA1, RMI2, CNTNAP2, KIF14, TERF1, PRR7, ACAP2, PLPPR1, NXPE3, RAD51AP1, ZNF227, TFRC, GSTM2, SLC33A1, GABPB1, DMTN, SPIDR, HS3ST5, MPP3, SALL4, HSCB, EGF, DGKG, RAB6B, TBC1D31, NTS, ITPKB, GPR161, KIF18A, MARK1, SMIM8, FXR1, HGSNAT, STRC, SCHIP1, GTF3C3, PCDHB8, NDUFB9, ESCO2, ODC1, ANP32E, ADAM17, AQP11, ASPM, SCN2A, MEX3B, ACTL6A, PPP1R13B, XPO7, COIL, TMEM38B, DUSP19, KHDC4, FSAF1, THOC5, ST13, ZNF189, GNG4, C17orf75, MORC2, SRSF12, PGRMC1, CHTF18, MAGEA10, UPK1B, HACD3, SOX5, FZD6, NLGN1, ADAM23, GATAD1, SLC25A40, SCN1A, BRAT1, CBX6, TNC, NCAPD2, POLR2H, ATF2, SRXN1, OXLD1, GNA13, IGF1R, RBM12B, TOM1L1, KIF11, PCDHB11, SULT4A1, PIGM, GPR176, SAMD12, SIAH2, ARSJ, SLC35B1, RAB2B, ADD3, PRKCI, SEMA3D, LGSN, PAK2, YDJC, NTRK2, MPPED1, MAGEA4, NELL2, TM4SF1, PSMB5, TUBGCP4, ECT2, ZBTB25, TMTC3, CT45A1, KCNJ14, MLF1, STRBP, SENP2, SPIN1, ZFP64, PHLDB2, SPP1, CYP4F11, FAM169A, KNSTRN, LIG3, LMNB2, FBXO21, CERS5, NEK2, ZSCAN29, MC1R, IFT70A, COL20A1, PLK5, COG2, SNX27, DMRT3, APOOL, TEDC2, PAPOLA, SLC7A11, YY1AP1, STOX2, RFC3, SDK1, VCX3A, MCCC1, KLHL42, MPHOSPH9, TUSC3, DDX39A, ABCC1, ATRN, UBQLN1, GSTA4, DSCC1, RNF216, HDGFL3, COCH, POTEE, EHHADH, ODAD4, KLHL23, MTMR4, ADGRV1, RAD21, XPOT, ETV5, SMYD3, BRIP1, NFYB, LGALS8, TOP2A, ZNF334, MAGEC2, NAXE, GNGT1, CEP112, ZNF507, FBN2, HMGXB4, TBL1X, RASSF9, EGLN1, VWDE, EIF2B5, CENPF, GSTM4, PSMC1, SEMA6D, SESN3, DPYSL4, FAM227B, GOLIM4, KCNH8, VCX, SPR, IDH1, CALCB, ILF2, TMEM216, CAMSAP2, XCL1, ATP1B1, ANXA10, MSI2, RAD54L, LSG1, NPR3, SCAND3, TMEM9, CBLL1, SLCO3A1, ITPRID2, PLA2G10, RBM23, AKAP1, STXBP6, PARP2, CCL26, STXBP4, TMEM158, MSH6, HOXD13, SMG7, SPAG5, AADAT, GPC3, GSTA2, ETV4, TROAP, DHX36, COMMD2, DHFR2, MRPL3, MRPL47, RADX, SKA1, ASPNAT, ELK4, SIX4, F11R, DIP2B, ABHD1, PFKFB4, PHC3, DNAH14, RECQL4, CYP2S1, FLAD1, TTC14, ARMC8, PLAG1, EXO1, GCNT2, USP28, AKR1C1, SPESP1, EPCAM, ATP2C1, ANKRD40, PLCB1, CSNK1D, KLHL13, CIART, PYCR1, NLK, CASK, SMC2, TOPBP1, ETV1, HOXC8, NPM2, FZD3, ME1, XPR1, RAD51, CORO1C, NUP42, DKC1, SMC5, IARS2, LCLAT1, QSER1, KCNK1, PRELID2, DNAJB11, CCT3, XCL2, HOXB13, RSRC1, SLC5A11, TTI1, MMS22L, COL11A2, TMSB15B, CTCFL, SLC4A3, RFC4, POTEB, GTF2I, BRCA2, ZNF695, TNNI3, GABRG3, RNFT2, CKS1B, FOXM1, PNPT1, HPS3, ASF1A, TPST1, PRCC, PCDHB2, STK32B, GAP43, TMEM260, HOXC9, NCBP2, UTP25, NELFCD, VEZT, NUDT1, CDK8, CEP70, VCX2, BRMS1L, TMEFF1, BOLA3, SLC35G2, ZKSCAN5, CALB1, CNIH4, SMC4, HNRNPLL, HDGF, LRRC4, PHTF2, CHRM2, GPR19, MFN1, PCDH19, TRIM2, DLG1, NEMP1, MYO19, TIA1, SPRED1, TRIB2, BRCA1, BCL7A, ZNF7, FMN2, CS, LNPK, CDK4, PCID2, SUPT3H, SOX12, NAP1L2, ODR4, TPTE, CT83, PCBP2, ZBTB26, ANAPC11, NOVA1, DNMT3A, RAD54B, UXS1, GPX2, TOP1MT, MEST, UGT8, NKAIN2, PEX13, PLAGL2, ADCY10, FOXK2, GMCL1, NUDT10, LMAN2L, MAGEA11, TMEM202, ATAD5, PSMD2, PCCB, CLK2, ARHGAP8, COP1, SPRY2, PNMA8A, ZFP69, OSGIN1, TMEM97, KIF4A, HOXA9, NRL, CEP290, ADD2, ADSS2, ABHD10, RPS6KA6, NCAPH, IPO4, NIPA1, ZNF551, LRRC37B, SNRPE, MLLT11, EFNA1, ARHGEF39, CHD1L, POMC, CBX1, B4GALT4, DNA2, DESI2, UST, FAXC, WDR45B, SPATA22, MASTL, MBTPS2, XPNPEP3, TFB1M, SPRTN, XXYLT1, RCOR3, CTPS2, APOBEC3D, CDK19, SLC9A9, ATAD2, PHKA1, TTBK2, PGAP4, TBL1XR1, KLHL12, CPAP, SLC25A17, FLVCR1, GARIN1B, SNRNP27, CREB5, MIB1, ZNF639, ENTREP3, ATP4A, RHBDD3, FEN1, HOXA10, NENF, KIRREL2, ADGRL1, CD9, CLCN2, ZBED8L, C1D, KDM3A, TMTC1, KICS2, PAGE5, MEX3A, TMX1, ZNF594, AASS, BUD23, RHNO1, PSMD11, GSTM1, PTCH1, TMEM14A, UBE2Q1, HEY1, BDNF, ANGEL2, KNTC1, GCLC, CES1, KRTCAP3, LPP, ALCAM, TBPL1, HSPD1, NDRG4, MSANTD3, SNRPG, ZNF280A, DNAJC30, WDCP, ZNRF3, NRCAM, TRIM59, CLCN5, NUDT11, ITPKA, BCAT1, VPS8, RIC8B, SV2A, DZIP1L, GSTM3, ENO2, FOLH1, DDX59, SHC4, CENPN, FAM120C, AKR1C3, TBCCD1, CCDC136, PAK1, UBE2S, PPP1R16A, RASL11A, GFM1, IPO9, SRRM3, SPATA20, ACKR3, PCDHB3, CILK1, GTSE1, CYP26A1, GCSH, COA6, PGK1, HOXB7, SLC16A14, EXOC6, HOXC10, EMC9, PSMB4, EN1, CENPO, RNF2, SMO, HOXB9, SMS, ICE2, TOMM20, MAGEA9B, SLC29A4, NQO1, SIX1, PARL, SEC14L4, RPL22L1, ZDHHC2, CHEK2, MYNN, CHCHD7, CDCA3, ECE2, BID, ALG10, RAB34, TRPC1, VAX2, OTX1, MAP4K3, ORC2, RNF175, GABRA5, MAGED4B, FGF19, B4GALNT1, EIF1, PPT1, UGDH, CORO2A, CCDC126, WDPCP, STK31, URI1, PARPBP, TMEM132A, FAM90A1, DARS2, ZBTB41, DPPA2, GALNT8, TMPO, TEX19, TET3, MTARC1, NOL10, COX20, INTU, GDF9, TSEN15, DLX6, TK1
